Source: Rummagene, which extracts columns of genes from supplementary tables. Genes are given as human symbols even where the study used another organism, and not in the table's order.

Genes (8): CXCL9, CCL3, IL7, CXCL5, IL10, IL2, CXCL1, IL13
Column: fonc-15-1592610.nxml-Table_2-Cytokine

Genes (22): IL6, IL15, CXCL2, IL17A, VEGFA, CCL5, CCL3, IL4, CCL4, LIF, CXCL1, IL9, IL5, CCL2, CXCL9, IL10, IL3, CXCL10, IL13, IL7, IL2, CXCL5
Column: DataSheet1.docx-3-Cytokines; DataSheet1.docx-4-Cytokines

Paper: PMC12235187
